Paper: PMC4747096
Source: Rummagene, which extracts columns of genes from supplementary tables. Genes are given as human symbols even where the study used another organism, and not in the table's order.

Column: v1.xml-Table_III-Gene
Genes (6): MAT1A, VWF, F8, TMLHE, KNG1, ABO
